Paper: PMC10176110
Source: Rummagene, which extracts columns of genes from supplementary tables. Genes are given as human symbols even where the study used another organism, and not in the table's order.

Column: LSA-2022-01885_SdataF2.csv--Unnamed_0
Genes (103): ANXA7, AR, ARID1A, ASNS, BAX, BCL2, BCL2L1, BCL2L11, BECN1, BID, BIRC2, BRAF, BRCA2, CASP7, CAV1, CCNB1, CCND1, CCNE1, CDH1, CDH2, CDH3, CDKN1A, CDKN1B, CHEK2, CLDN7, COL6A1, CTNNB1, DVL3, EEF2, EEF2K, EGFR, EIF4E, EIF4EBP1, EIF4G1, ERBB2, ERBB3, ERRFI1, ESR1, FASN, FN1, FOXO3, G6PD, GAB2, GAPDH, GATA3, HSPA1A, IGFBP2, IRS1, ITGA2, KDR, KIT, LCK, MAP2K1, MAPK14, MAPK9, MRE11, MS4A1, MYH11, MYH9, NF2, NOTCH1, NRAS, PARK7, PCNA, PDCD4, PDK1, PEA15, PECAM1, PGR, PIK3CA, PRKAA1, PRKCA, PTEN, PXN, RAD50, RAF1, RBM15, RICTOR, RPS6KA1, RPS6KB1, RPTOR, SERPINE1, SMAD1, SMAD3, SMAD4, SRC, STAT5A, STMN1, SYK, TFRC, TGM2, TP53, TP53BP1, TSC1, TSC2, VHL, WWTR1, XRCC1, YAP1, YBX1, YWHAB, YWHAE, YWHAZ

Column: LSA-2022-01885_TableS2.xlsx-AntibodiesExcludedFromAnalyses-GeneName
Genes (50): AKT1S1, ANXA1, ARAF, ATM, BAD, BAK1, BAP1, CDKN1B, CHEK1, CHEK2, DIRAS3, EGFR, EIF4EBP1, ERBB2, ERBB3, ESR1, FOXO3, INPP4B, JUN, MAP2K1, MAPK1, MAPK14, MAPK8, MET, MTOR, NDRG1, NFKB1, PDK1, PEA15, PRDX1, PRKAA1, PRKCD, PRRT2, RAD51, RAF1, RB1, RICTOR, RPS6, RPS6KA1, RPS6KB1, SHC1, SQSTM1, SRC, STAT3, STK11, TIGAR, TSC2, XRCC5, YAP1, YBX1

Column: LSA-2022-01885_TableS1.xlsx-AntibodiesUsedForAnalyses-ProteinName
Genes (70): ACVRL1, AR, ARID1A, ASNS, BAX, BCL2, BCL2L11, BID, BRAF, BRCA2, CDK1, CHEK2, DVL3, EEF2, EEF2K, EGFR, EIF4E, EIF4G1, ERBB2, ERBB3, FASN, FOXM1, FOXO3, G6PD, GAB2, GAPDH, GATA3, HSPA1A, IFI27, IGFBP2, IRS1, ITGA2, KDR, LCK, MAP2K1, MAPK9, MRE11, MTOR, MYH11, NF2, NOTCH1, NRAS, PARK7, PCNA, PDCD4, PDK1, PEA15, PECAM1, PTEN, RAB25, RAD50, RAF1, RBM15, RICTOR, SCD, SERPINE1, SMAD1, SMAD3, SMAD4, SRC, SRSF1, SYK, TFRC, TP53, TSC1, VHL, XBP1, XRCC1, YAP1, YBX1

Column: LSA-2022-01885_TableS1.xlsx-AntibodiesUsedForAnalyses-GeneName; LSA-2022-01885_SdataF3.csv--Unnamed_0
Genes (112): ACVRL1, ANXA7, AR, ARID1A, ASNS, BAX, BCL2, BCL2L1, BCL2L11, BECN1, BID, BIRC2, BRAF, BRCA2, CASP7, CAV1, CCNB1, CCND1, CCNE1, CCNE2, CDH1, CDH2, CDH3, CDKN1A, CDKN1B, CHEK2, CLDN7, COL6A1, CTNNB1, DVL3, EEF2, EEF2K, EGFR, EIF4E, EIF4EBP1, EIF4G1, ERBB2, ERBB3, ERRFI1, ESR1, FASN, FN1, FOXM1, FOXO3, G6PD, GAB2, GAPDH, GATA3, HSPA1A, IGFBP2, IRS1, ITGA2, KDR, KIT, LCK, MAP2K1, MAPK14, MAPK9, MRE11, MS4A1, MTOR, MYC, MYH11, MYH9, NF2, NOTCH1, NRAS, NRG1, PARK7, PCNA, PDCD4, PDK1, PEA15, PECAM1, PGR, PIK3CA, PRKAA1, PRKCA, PTEN, PXN, RAD50, RAF1, RBM15, RICTOR, RPS6KA1, RPS6KB1, RPTOR, SCD, SERPINE1, SMAD1, SMAD3, SMAD4, SRC, SRSF1, STAT5A, STMN1, SYK, TFRC, TGM2, TP53, TP53BP1, TSC1, TSC2, VHL, WWTR1, XBP1, XRCC1, YAP1, YBX1, YWHAB, YWHAE, YWHAZ

Column: LSA-2022-01885_SdataF1.csv--Unnamed_0
Genes (106): ACVRL1, ANXA7, AR, ARID1A, ASNS, BAX, BCL2, BCL2L1, BCL2L11, BECN1, BID, BIRC2, BRAF, BRCA2, CASP7, CAV1, CCNB1, CCND1, CCNE1, CCNE2, CDH1, CDH2, CDH3, CDKN1A, CDKN1B, CHEK2, CLDN7, COL6A1, CTNNB1, DVL3, EEF2, EEF2K, EGFR, EIF4E, EIF4EBP1, EIF4G1, ERBB2, ERBB3, ERRFI1, ESR1, FASN, FN1, FOXM1, FOXO3, G6PD, GAB2, GAPDH, GATA3, HSPA1A, IGFBP2, IRS1, ITGA2, KDR, KIT, LCK, MAP2K1, MAPK14, MAPK9, MRE11, MYC, MYH11, NF2, NOTCH1, NRAS, NRG1, PARK7, PCNA, PDCD4, PDK1, PEA15, PECAM1, PGR, PIK3CA, PRKAA1, PRKCA, PTEN, PXN, RAD50, RAF1, RBM15, RICTOR, RPS6KA1, RPTOR, SERPINE1, SMAD1, SMAD3, SMAD4, SRC, SRSF1, STAT5A, STMN1, SYK, TFRC, TGM2, TP53, TP53BP1, TSC1, TSC2, WWTR1, XBP1, XRCC1, YAP1, YBX1, YWHAB, YWHAE, YWHAZ

Column: LSA-2022-01885_SdataF4.csv--Unnamed_0
Genes (124): ACACA, ACTB, ADAR, ANXA1, ANXA7, ASNS, ATM, BAK1, BAP1, BAX, BCL2L1, BECN1, BID, BIRC2, BRAF, BRCA2, CASP7, CASP8, CAV1, CCNB1, CCND1, CDH1, CDH2, CDH3, CDK1, CDKN1B, CDKN2A, CHEK1, CHEK2, COL6A1, CTNNB1, DIABLO, DVL3, EEF2, EEF2K, EGFR, EIF4E, EIF4EBP1, EIF4G1, ERBB2, ERBB3, ERCC1, ERRFI1, ETS1, FASN, FN1, FOSL1, FOXO3, G6PD, GAB2, GAPDH, GSK3B, HSPA1A, IGFBP2, INPP4B, IRS1, ITGA2, MAP2K1, MAPK1, MAPK14, MAPK9, MET, MRE11, MSH2, MSH6, MTOR, MYH11, MYH9, NF2, NOTCH1, NRAS, PARK7, PARP1, PCNA, PDCD4, PDK1, PEA15, PIK3CA, PIK3R1, PRDX1, PREX1, PRKAA1, PRKCA, PXN, RAB25, RAD50, RAD51, RAF1, RB1, RBM15, RICTOR, RPS6KA1, RPS6KB1, RPTOR, SCD, SERPINE1, SETD2, SMAD1, SMAD3, SMAD4, SQSTM1, SRC, SRSF1, STAT3, STAT5A, STMN1, SYK, TFRC, TGM2, TP53, TP53BP1, TSC1, TSC2, TTF1, TUBA1B, VDAC1, WWTR1, XRCC1, XRCC5, YAP1, YBX1, YWHAB, YWHAE, YWHAZ
